Source: Rummagene, which extracts columns of genes from supplementary tables. Genes are given as human symbols even where the study used another organism, and not in the table's order.

Genes (15): CCNB1 CBX7 COL10A1 COL1A2 MEX3A TERT SCML4 PCLAF RELA TBP AGR2 ZNF367 EEF1B2 CDKN2D TP53
Column: acel0013-0965-sd7.docx-0-Gene; acel0013-0965-sd3.docx-0-Gene
Caption: Genes of cluster 1 with expression present in ZFIN

Genes (825): LHCGR TERT METRN RB1 PIMREG VANGL2 ZNF296 PGPEP1 FKBP7 BRCA1 RECQL RAD51 CILP RRP12 TIMM10 PIGU CCNJL NCKAP5L CHD8 HIC1 LYRM7 PALB2 GEN1 FANCD2 UBE2M LHPP MIS18A BBS7 KNL1 CHTF18 GATM MIOS ATF7IP2 LDAF1 AGO1 STK38L ATRX ITIH5 GALK1 DHX36 CACNA2D3 TCF3 PHF13 SEPHS1 BCL2L10 WASF3 CISD2 DDOST PPL AIFM1 FKBP2 CCNB2 KIF14 PARP1 SKA3 FKBP9 RRM2 YARS1 RABIF HP1BP3 LIG4 CDC20 ETFB DDX24 CHAD ESPL1 SLC44A2 POLA1 CKAP2 SCARB2 ASH2L DLAT DOT1L CHCHD5 MTFR2 UBE2C IGF2BP3 CLIC4 ALDH7A1 KRT5 PSMC4 PRDM13 CKS2 PPIH DCK CCDC102A NOM1 APCDD1 TSEN15 XRCC6 SMARCA4 PGM3 CTNNBL1 EBF2 RPA1 CYFIP2 LRWD1 CLIP2 SHOX2 MRI1 LMNB1 VWA8 GFM2 TXNDC17 ZNF507 KNTC1 WDR62 TRIM44 NOTCH2 SERPINF1 DUS2 CCNB3 BRIP1 TPH2 PRSS35 TTC5 VEGFD MRPS33 AGPS RFLNB TRAIP FKBP4 WDR1 AURKA RFC3 CKAP2L ARHGEF2 DTL DAG1 SFXN2 FARSB UGGT2 DNA2 KIF4A HDDC2 SARM1 SHC1 NFE2L3 TACC3 ATAD2B HSPG2 MLLT11 AIDA PIGG RAD54B PLCXD2 EEF1E1 HMGN3 MTHFD1L E2F7 TKT CENPH XPO5 GPR151 MAN2A2 KERA PHOX2B RAB11A MCAT DOCK7 SELENOM MCM5 HMGA1 CHAF1A CNTLN EPYC ADHFE1 NCAPD2 RGMB TTF2 TXNDC16 ANGPTL2 CSRNP2 KHSRP CENPA AP3M2 SNRPG SUB1 VWA1 H2AX MTRR GCN1 CDC45 ITPRIP HUNK ACAD9 TTLL12 LMO3 MORN4 ANTXR1 FZD4 TOPBP1 MASTL ADCK1 FITM2 ABCC10 RCC2 BMP3 RBM12B ORC1 DSCC1 PHC2 CRELD2 NHLH2 MATN4 SERPINB7 ATP8A2 DPH6 AP2A1 KIF18A DYNLL1 FGD3 TFAP2A REPS2 NAP1L4 PSMG4 GSX1 DHX16 ACOX3 RGPD2 ANP32B DEPDC1B PITRM1 B3GALNT2 TATDN1 BOC PLK1 KPNA2 TTC27 NDUFB6 TLCD1 XPNPEP3 FABP3 FDPS FKBP1B ERCC6L TMEM79 OTX2 CENPO DNM2 DBI FADS2 KCNJ13 WDR3 FN1 FANCI RRM1 ZHX3 RAP1B CORO1B SSBP1 MCF2L2 MEX3A CD276 QTRT2 PURG INTS8 SPC24 NSDHL HPDL CENPN FEZF1 VAT1 AOC2 CCNF THUMPD3 SRR EEF1B2 EML6 PDIA6 CRCP UBE2S MND1 SFXN3 PCTP ARHGAP40 ALG6 AQR DENND2C SULT2A1 MRPL37 TCTN1 ODAM SFRP2 PDIA5 WIPI1 INTS2 AHCY ATXN10 LMNB2 CDCA2 DDX11 MAGT1 DBF4 SRMS PYROXD2 UQCRC1 TMEM35A ARFGAP1 STARD7 FOXRED1 TMOD4 LZTS1 EXO1 RACGAP1 COL4A6 TTLL1 FASN KIAA0586 TUFM PREB ADA COL9A3 DPYSL4 SLC45A1 CDCA7L CYTH2 PGM2 MCM6 SLC27A4 ACACA UGGT1 HAS3 PRKDC MSI1 POLRMT GSX2 SSTR5 TTC13 RTKN2 MRE11 SMPD4 MACROH2A1 PTP4A1 INCENP SFRP5 ARPC2 UBA6 ACTR3 RPP38 TTK NUSAP1 MPND CDH26 TFAP2B COL6A6 HYOU1 CDK1 EPB41L1 PLXNB3 ANKLE1 FZD2 TIMELESS PSIP1 POC1A TUBB2B BPGM ANXA4 FEN1 SMCHD1 PPP2R1A TYMS DUS1L CDK6 NUP37 TRIT1 ACADVL CNP SHMT2 OBI1 SCML4 KIF20A RAD21 COL16A1 ZNF697 GLCCI1 CBX5 TNC RIF1 CCDC69 ADAMTS12 PARP2 MAPK11 CTBP2 ETNK2 GPD1 MCM2 MCM10 HDAC3 CLIC6 UNG CCND1 GAMT SMC4 MELK NCK2 NEMP1 COL6A2 NOL6 P3H4 IL11RA KIF15 DIAPH3 DUT JMJD8 IPO4 PECR COL18A1 MPV17 TOP2B GNB1 PDXDC1 SREK1IP1 ENDOG KIF23 TARS1 MARCKSL1 WFDC1 POLE BARHL2 USP16 NSMCE3 DPYSL3 SPARC MLEC ALDH1A2 PAK1 MTFMT HELLS PTPRO ZNF280D CDON SLC1A6 SCAP WDR35 KIFC1 FBXO5 TPRKB NAPRT BCL6B AHSG TNNC2 HMMR LUM XRCC2 PLS3 DFFA LIMA1 TERF2IP KNG1 SPDL1 DHX9 LAP3 AURKC TMEM120A TOP1 GINS3 CDC6 CHAF1B NECAP1 NSD2 TFPI2 PRIM1 NCAPG2 ASPN BOD1L1 CPSF1 E2F3 CTNNA2 MPPED1 ERH ELOVL5 CDKN2D BRAT1 MSH3 RBPJ COTL1 PCCA NNT DLD NINL HAUS1 DPP9 CCNB1 PCDH8 SKA1 CNPY1 COCH E2F1 MYH9 SLC35D3 OGN CYP26C1 ORC5 CRMP1 MIIP ELOVL7 ANLN EMX2 NDUFV3 NUP93 TUBE1 VEZF1 HES2 E2F8 SESTD1 TUBB P3H3 PDIA4 GPC4 RBM34 UHRF1 TFAP2D TTL UBA7 CYP51A1 TONSL ZDHHC16 HAUS3 CDV3 CETN2 ASNS POLE2 KIF11 B4GALT5 SLC25A20 DEPDC1 HASPIN PTK7 ACTL6A CENPT CSPG4 MCM4 DLGAP5 CD99L2 CAD CHAT SEC24C LRPPRC SNRPD2 HES5 HAUS7 OST4 ACP6 SASS6 PCYT2 CEP152 PCYOX1 MCM3 CELSR3 NAMPT FREM3 ABCC1 G2E3 DNAJC10 IRX6 NKAIN1 UBR2 NEURL4 TAF15 COL1A2 DNAJB11 RPA2 TIPIN PRRC2C BMS1 CCNE2 SMC2 RCN3 SKIC2 VARS1 TECTB HES6 FOXL2 ARPC1A KIDINS220 SHCBP1 HELQ UNC13D SLC16A8 ASPM NKX2-2 RPA3 TRIP13 COL6A1 UGT8 WDR90 ENPP1 XKR4 MTFR1 MTMR2 EMX1 XYLT1 RBL1 HELT TDG COL9A1 RFC4 LHX5 MMADHC KDM3B ACKR5 PNPT1 CENPK SAMD13 LAMC1 POGLUT3 RBBP8 THAP12 SH3BGRL2 AGR2 SLC27A2 ACSBG2 TMEM161A RBM4 CCDC74A GTSE1 TTYH1 PRPF8 POLA2 FLT4 CENPE BCAN HSD17B10 PDXK ACP1 PSMG2 WNT6 SIN3B KLHL40 PSMD10 NRG1 YIF1B PGP RAD54L2 PRC1 CCNG2 ROR1 CDCA8 H3C15 MC1R MTREX ATIC MRPL40 GJB6 SUCLA2 NTAQ1 BCL9 AGAP2 RFC1 IER5L MEX3D MSH2 RAVER1 CMKLR1 UBE2T ING4 SLC26A1 CKAP4 MCM7 CENPI MYBL1 KCTD5 SLC25A24 TUBA4A CKS1B PRPF40A DBF4B PBK EML2 TP53 IMPDH2 MTHFD1 SAE1 TUBB4B HAUS5 XAB2 BORA PLXND1 NEUROG1 SNX27 GMNN H3-3B CENPL PCLAF DNAAF5 NUF2 SAMHD1 HAPLN3 MESD PEF1 DLX1 DSN1 NCAPD3 COX6C MMS22L IQGAP3 ARMC6 ECHDC3 ACAT2 HNRNPR ATAD2 FAT4 TNFAIP6 STARD10 DCTD FKBP14 ELOVL6 KANK2 SCRN2 ESCO2 MATCAP1 MMP2 SNRPB SARDH HDGFL2 NEUROD4 FGFR4 KIF2C THTPA PRKX AMDHD1 HSP90B1 E2F2 CS MDN1 SRGAP2B CDC25B DNMT1 DPT BCL7A NCAPG KBTBD8 ZNF367 POU6F2 MRPL54 HMGN1 STAB2 BUB1B GPX7 ATM SLC39A10 ACSL6 DSE TPX2 SCGN POGLUT2 MIPEP DEK NDUFAF1 ACY1 NES CENPF EXTL2 CDK2 VASH2 HNRNPK WEE1 HEATR3 VCL EFTUD2 IGF1 BUB1 UCHL3 SLC30A10 CCP110 CHEK1 PAFAH1B3 ECT2 CIP2A DCX NDC80 MYH14 HAUS4 NEK2 EHMT2 ZW10 POU3F1 ARHGDIA RPN2 CENPQ BASP1 APAF1 ARMC10 SRM KAT2A MKI67 BARD1 MYBL2 NCKAP1 NMRK2 LACTB2 TAL2 POU4F2 SEC31A NCAPH MRPL13 TUBA1B SLC25A26 ARHGAP11A GFUS TK1 PPID FOXM1 CDCA7 H2AZ2 POU4F1 NUP210L PGAP1 POSTN RFC5 ZZEF1 CENPM DHRS3 DYRK2 ANXA13 DBNDD1 YOD1 CCL1 PLEKHM1 CBX2 LHX9 KYAT3 PDIA3 TOX
Column: acel0013-0965-sd4.xls-Sheet1-Cluster_1
Caption: Cluster membership of DEGs

Genes (438): FBXO7 MLC1 PNO1 MYCBPAP SERPINB1 STK10 RPS16 MRPL58 TAB3 HENMT1 GTPBP4 TTC19 CSTA DNAJC17 UBL4B ADHFE1 ADRB1 ZFAND2A BATF PLTP SPAG17 EPS8L2 RGS16 OGFOD2 FUNDC1 RBM5 LRRN2 KCNK6 LONRF1 RIC8A ENTPD1 EAPP JMJD6 NAXD PTS ITGB8 SACK1A AK5 EIF4E CCDC80 PACSIN3 TMCC3 ALKBH4 RPS27 EIF5AL1 CSF3R ATP2A1 NIPA2 FTCD ITFG2 DMTF1 RPL36A RPL10 PRPS2 ATMIN STC2 TUBD1 DDX52 PPARG SYCP2L SCLT1 RPL30 ETV6 YBX1 SPSB2 HHIP RPL27 CRIPT TNFRSF11B RPS11 RPL18 LHFPL6 AK4 PIGC G6PD METAP2 SST SNAPIN DIS3 DRC7 SPINT2 SLC50A1 DNASE1L1 RPL29 JMJD7 NPL RPS28 PTRH2 HDAC5 NAA10 SCG5 RPS7 CA6 GNG2 SGPL1 KYNU OGDH GMIP ARHGEF10 RPS5 DNAH12 RPL34 PPTC7 RPS27A ARG1 RIN2 SLC4A7 SLC25A48 FAM124A COA5 COL8A2 MT-ND6 RPL13 FAM181B GABRD CFAP263 PSD PRKN FZR1 SPNS3 PARP3 FAM43B GPS2 PPM1J MAP2K5 GYG2 GUCY1A1 MMP23B STXBP2 TMEM192 SERPINE2 CTSO EIF3F LAMTOR5 SLC12A1 PSAP KCNAB1 LRATD2 BLCAP ANKRD16 CEP78 UBTD2 B3GNT7 MAP3K6 ERCC2 RPS4X RPL15 KRTCAP3 RPL17 OAT RPL11 LRRC71 TAC1 RPL35 ZNF365 CTSZ EIF3K ABHD4 TMEM25 NSA2 PLBD1 STRC GPR143 ITGB5 RPS13 CHMP7 EPS8L3 VCAM1 HAX1 HSD17B14 ETV3L BRI3 NCCRP1 BCAT1 SUOX ITPRID2 RPS20 VIM GABRB1 ADSS2 UBA52 LRRC8C NACA C8G EEPD1 ZBTB38 CRYL1 CREBZF ATG13 CIAPIN1 PPT2 MXRA7 RPL32 C5AR1 PRDX1 GPATCH3 IL4R TMIGD1 HEYL SERINC4 SLC39A13 NKAP HSPA1A IRAK4 ZFAND1 BLOC1S3 L3MBTL4 CTSA HEPACAM NUAK2 RPL7A MBD3L2 SLC22A2 KCNN1 PPP1R16A KIF17 PHF1 ITM2A CCNL1 PIP4P2 KLHL6 PLEKHG7 RING1 TFE3 RPS9 NPY ARHGAP15 FAM114A2 BEST3 MARCHF4 PLA2G15 NUDT16 DHRSX OXA1L NFS1 MEI1 EML3 RPS15A SERP1 RPL35A RPLP0 FAM199X PPEF1 PARVB RPL21 ATG2A SSR1 NADK2 CDKN2AIP CD53 AIF1 SSR3 PKLR SLC66A1 SEC14L3 ZBTB7C SLC7A2 CEBPB AMDHD2 PDLIM5 KLHL26 ZNF488 PTP4A3 RPS12 ARPC1B SDCCAG8 ADAD2 SYBU ZSWIM5 PTGES CDK17 P2RY1 PPP1R18 DAPK1 MAT2B RPS15 HSF1 NGDN CDC37L1 RRAS PROS1 CCNO LNPEP HECTD2 RPLP2 NKTR CFAP43 PDK4 RPL23 SF3B1 FAM185A XYLB SDR39U1 ENO4 CORO1A CD63 AP4S1 BECN1 FBLN5 TBX3 FAM204A SENP2 UBXN11 RPL7 KCNA7 CYP1B1 GPR63 CTSF LEPROT TMUB2 SERPIND1 NT5C3A SLC3A1 PACC1 ERAL1 MYSM1 DDX21 GCM2 KCNJ6 DNAJC4 ADGRD2 MYLK4 LANCL1 RBM33 GTF2A1L GTPBP8 TAGAP CLTRN NUDCD2 PSMF1 RPL9 MRPS24 NELL2 SQSTM1 TMEM170A GSAP INPP5D P4HA2 HACD4 CCNG1 CFAP45 RPL31 LAMP1 ANGPT2 APCS RPS10 DNAH5 PRKCD PEX12 CFAP100 CDO1 RPS24 COG2 PICK1 ATP8B3 TPT1 QRSL1 VAMP8 TMEM158 NPRL2 EIF3D RPL23A TPST1 NFKBIZ EIF3G ISCA1 MKKS MTTP GCK RPS6 RPS18 FKBP11 SIRT2 RPL10A FAM50A SNX14 RPL14 XCR1 METTL5 WIPF2 TM4SF4 NBL1 ACSL5 TTC33 RPS26 PRSS23 RPS14 CALCOCO1 NEK5 DDB2 PLEKHA8 CASC3 DCAF8 EIF3L CLASRP DKK3 CYTH1 CREBL2 CAND2 HBP1 RBM26 NKIRAS1 RAPGEF3 WFDC2 MKRN2 TRDMT1 JADE1 PDCL3 ECE2 SLCO1C1 HGSNAT CALHM6 CCNI2 RPL37A SLC27A6 RCBTB1 TLR2 HNRNPLL ERVW-1 PPP1R1B SLU7 MEGF10 DPYD CTNNAL1 EEF2K RPS29 AMFR FASTKD3 IL18RAP F2R RPL12 RPL19 FBXW4 HEBP1 CABLES1 RGL2 SPIDR CNPPD1
Column: acel0013-0965-sd4.xls-Sheet1-Cluster_4
Caption: Cluster membership of DEGs

Genes (452): MYNN KLHL2 EMC8 SNUPN RMI1 GRWD1 SNRPE NIT2 SOX2 RUVBL2 DUS3L HK1 PRORP SLC35B2 BAZ1B ARAF NEK2 CHCHD2 DRG1 PWP2 RAB43 POM121 UNC45A SARNP IFRD2 TRAM2 THOC1 PPM1G AKIRIN2 METTL3 PRELID1 GNGT1 KRT15 PLAA LTA4H THOC3 HNRNPA0 FPGS NAAA MRPL51 TTLL4 PRMT6 MEX3C C1QBP TSTD2 TAF5 MOGS DRG2 WDR12 PCK2 NOP58 NOP56 NPM1 ZNRD2 DPP3 API5 PDCD2 BMAL2 GTF3C4 TOMM5 AAAS EIF3J FLVCR1 WDR36 TSR1 SCO1 HAUS6 SUPV3L1 NAA25 FER PRELID3B MIX23 EIF2S2 LMAN1 SAC3D1 SKP2 TMEM231 UBQLN4 NCLN PROCA1 TMED9 PSMB2 PPP6R3 NUP155 TRMT6 ABCB10 PPIAL4A AIMP1 RANGAP1 RBMX SLC25A22 CHCHD4 GPAM RBBP5 MMD GPR4 TCF7 RAI14 QTRT1 SYNCRIP DNAJC21 RRS1 PSMA2 PSMB4 STOML2 THOP1 HSPE1 PITPNA PSMC6 SF3A2 TRAM1 SEC23B STRAP PSMB5 TXNRD1 LMLN FZD1 MAEA RSL1D1 ADCK5 CDK9 AHSA1 UGDH CDK4 MRPL14 DDX56 GAR1 ABCB9 PPIL1 CYB5B ME3 SNRNP40 INTS12 POLD1 RNPS1 DNAJC3 FOXG1 MRPL15 ISYNA1 PIGO EIF2AK4 NHP2 MORF4L1 MRPS34 RAB14 ABCF3 ANKRD49 PYGO2 RAB1A MARCHF1 ANKRA2 SERHL2 VCP PGAP2 GSPT1 INTS6 TIMM22 NIFK PCGF6 CARM1 NUP107 THOC5 GNG5 PREP COQ8B MTR SAAL1 PPIE EIF4G3 BAZ1A TIMM50 CRLS1 PSME3 RRP1B TMEM147 NUP50 CYC1 ZBTB8A BOD1 CNPY2 SAMD8 TAMM41 ZFAND6 MRPL57 RNLS TIMM13 GEMIN7 DAO SF3B2 SUMO2 SLC67A1 FIP1L1 XPA USP49 TCP1 LYAR KPNA3 DDX54 GNL3 WDR77 PCNA DHX30 TIMM17A PPP4C BHLHE22 PPAN PES1 RPL7L1 SELENBP1 LALBA DZIP1 HEATR6 PSMD14 TMCO6 NUDT21 FAM193B KPNB1 SUSD2 CCDC43 BAG2 ACOT9 EIF3B TXNDC5 SMARCE1 TMEM70 DCLRE1A DNAJC2 RHEBL1 DPAGT1 SMAD5 PSMD2 TMEM43 PRMT5 GALE CAPN10 TUT1 BUB3 SLC38A7 PHGDH CDK8 SURF4 PDE6G STIP1 SLC35E3 TMEM126A NFE2L1 EBP USP1 MYH6 POFUT1 ANAPC2 E2F6 ENOPH1 POLR2I PSMB7 RNASEH2B POU3F2 AEBP2 CCNC HARS1 HADHB DTWD2 BCCIP PGGT1B SOX3 BOP1 ABCF1 DPEP2 KDELR2 DKC1 NCOA6 DDX28 PSMA4 CLPTM1 U2AF2 NPEPL1 CSE1L YES1 PSMD13 GINS1 CPSF2 WDR5 GPATCH4 GATAD1 ASMT SHC4 PSMD1 FASTKD4 GBA2 LIX1 SETDB2 CNN2 UNC93A NUP205 SDR42E1 LSM7 EEF1AKMT2 RUVBL1 TSLIG3A NUP88 POLR2H FOXD3 TFAM NUFIP2 DHX35 SMARCD1 STK33 NPLOC4 REXO4 USP4 TOMM40 RARS1 NUP133 SNRPA1 POU3F4 ABHD3 SNRPC CCT5 TOMM7 UTP15 NAA50 SEC24D HCCS TMEM53 STT3A THEM4 ETF1 DNAJC25 MANF COPS6 ABHD13 NUP62CL ATP23 CASP8AP2 ZMPSTE24 IPO9 ATXN2L YAP1 UBE2A SNX21 NASP PSMB1 BMP4 TMEM209 APOA1 SAR1B USP14 XPOT PAPOLG STK36 CLOCK E2F4 ZC3HC1 ABCB8 NFIL3 PEX19 ATPAF2 DNAJC11 ESD TINF2 POLR3E TXNDC11 HDAC1 SF3B5 ATAD3B KLHDC4 UBA2 SAP18 NOC2L PPP5C TOMM40L AARS1 FZD10 NUP160 GTF2H5 LRRC61 HMGCS1 MFAP3L RBM7 DMAP1 SELENON ACADS TUBB6 PGM2L1 CCT6A DHX15 CTH UROD PUS1 DNAJC9 HSPA5 BBOX1 HIGD1A MRPL17 SLC25A25 TP53RK MRPL46 BHLHE23 DCAF10 CSTF1 GRPEL1 COPB2 TRRAP COX10 DDX18 CCT3 MYO19 PSMD12 CDC16 POLR2K NONO NOP2 NUDT6 LIG1 SLBP WIZ HSPA9 MAN2B1 HSPD1 GPAT4 PSMA5 TCHP PSMA1 TPM3 BRD7 POGLUT1 GFM1 PHF5A LCAT NANS TMEM214 SLC31A1 SEC13 U2AF1 PITPNB SF3B4 TMED2 DCUN1D5 NUTF2 MTFR1L EIF2AK1 TIMM9 COX20 G3BP1 PRKAG1 SFMBT1 RPF2 CHPT1 KIN INSIG1 RFWD3 SCO2
Column: acel0013-0965-sd4.xls-Sheet1-Cluster_3
Caption: Cluster membership of DEGs

Genes (314): MAP1LC3B CHRDL2 AGFG2 RHO TBPL2 DHX16 COL7A1 PIM3 GAB1 TTC14 FBXL4 ARRDC3 CLXN PAIP2 FBXO48 TMEM200A PEX7 ABCD1 MFAP3 NKAIN3 ETV4 CD109 RASGRP3 CIMAP1B CDH17 NUBP1 RPS21 PEG10 THNSL2 PDP2 SPHKAP SH3TC2 SLC2A9 DUSP28 DNAI7 SYNM HECTD1 TACC1 PCF11 GALT ULK3 PRL SRPX2 LZIC NTPCR SH2D5 PIK3IP1 PRR7 SUSD3 NFU1 RND1 KAT2B ASB11 CRBN CDC26 BHLHE41 MANBA NFX1 WBP2 PLAAT5 TESK2 FBXO21 DENND4A CCS NRSN1 NR4A3 TMC5 ARL5C MINDY1 DEPDC5 ANGPTL1 PELI2 LRRC17 HLF PPP1R3G CBLC PER1 CFAP70 SLC4A3 PITHD1 RASL11B FOXO4 PTPN21 TNFSF11 SESN1 ATF3 PPM1F KHK NUDT8 TNK2 ANKRD34C ZBTB21 TM9SF4 FAM110D ARRB1 ZFYVE19 TMEM221 PIGB DYDC2 UPB1 HEPACAM2 TIPARP BPHL PGR CALCOCO2 SOX17 FTO HNRNPA3 DENND1B DCDC2 MLH1 RNPC3 HAGH CHN1 TSPAN11 CTDSP2 TSLIG3C TYK2 FOXI1 DLG1 GOT1 TRMT11 SERPINE1 NDRG4 HTR1F HDAC9 PDE1A GAN SSPN HOPX KCNMB4 KLHL22 CDKN1A SH2B3 WFIKKN2 PLEKHA3 ABLIM2 SINHCAF BORCS8 PSEN1 UBR3 F2 SMG6 CD302 HTRA3 SYDE1 LDLRAD2 BHLHE40 NRIP2 NTMT2 CIPC VIPAS39 DHX15 EPB41 SPATA20 LSAMP IRS2 CDKL1 DUSP5 RCL1 BDH1 CEP89 RILP PCMTD1 CRYBG2 SLC30A8 EZH1 TIMP3 LRRC9 FHL5 TNFAIP3 UPF3A GEM ADAMTSL1 GRB7 RELA SALL2 SUN1 COBL EAF1 GPR137C NAB2 KLF9 ALX1 VPS41 CREB1 XRRA1 SNX5 SAMD12 ERP27 ARRDC2 MARVELD1 ADORA2B SLC2A13 TCP11L2 ADAM15 HIVEP1 AP2A2 PER3 GPR6 FLCN CORIN FES FAH SLC38A6 ARHGEF26 MAFF STAC FMO5 LRGUK OTOA LRP5 EIF4EBP2 IRAG2 RPS6KA2 SGTA SMYD3 CDK19 AADACL2 CASTOR2 STK11IP MOB3C ALDOB PLEKHA4 YPEL5 LRP2 SLC7A13 DNAJB2 TMEM184B FBXO32 FABP1 INS TNRC18 HSF2 PTPN3 SH2D6 IMMP1L MEAK7 CNST TCEA3 SLC12A9 OTUD1 TPD52 NCOA1 SULT4A1 DHRS11 CCN2 WDR59 CHRNA10 NMS ITGA2B RGS8 DAW1 CPNE2 BBC3 TACR2 MARF1 TPPP3 CISH DYRK4 TMEM184A COLEC12 BSDC1 GPR146 NME8 DOCK3 PCBP3 FOSB ANKFN1 DNAL1 DAZL SPAG16 HNF4A FHDC1 IP6K2 KCNG1 SLC26A11 ANO4 FAM20A WDTC1 SPART POMP BNIP3 FAM13A RENBP ZFAND5 BAG3 ELAPOR1 ZNF511 KCNK16 PARP10 NEXN GNL1 FBXO25 SEMA7A ERN2 LYL1 KLF2 TSPAN8 ST8SIA1 TMEM150B NT5DC1 FAM107A VPS16 GRAP SCUBE2 SYNC DUSP4 FBXL2 NR1D1 UCP2 ZNF410 GPR21 TRPC1
Column: acel0013-0965-sd4.xls-Sheet1-Cluster_4_1
Caption: Cluster membership of DEGs

Genes (272): CDH4 TMEM151A ELAVL3 AK1 BNC2 MUCL3 TMTC3 SREBF2 DHRS4 ADGRA2 PRKCG RBFOX2 BIRC6 NEIL3 PCDH7 NOVA1 CYP26B1 RASL10A ARHGDIG SMAD1 FAM168A IGSF8 NADSYN1 NFIB COL19A1 ZFHX2 PI16 BPTF TRPM6 FOXP4 EHD3 MCPH1 NT5DC1 USP24 DGKK SYNJ1 TASP1 GATA3 IQGAP2 NKD1 RECK TET3 EFNA2 MTCL2 AFAP1 SHOX CMTM7 MACF1 PKP1 ZFHX4 RUNX1T1 ROBO2 RARB MUTYH DOCK6 CNDP1 DST CDC42BPA SLC16A2 JAKMIP1 SLC4A11 SHE GLI3 CDH6 STX1A ZSWIM6 PTCH1 TYW3 C2CD3 PDGFRA POP1 RIMKLA NFIX ZNF516 CLIC1 RAPGEF6 ZNF608 SYDE2 NR5A2 AFAP1L2 PLPP4 AOX1 XKR7 IDH3A ARID1B LIN7C ASPNAT SCN1A ROBO1 APRT LRRCC1 PROX1 SLC6A17 TDRKH CTTNBP2NL LRBA SVEP1 SLC47A2 RHBDL1 SOX5 NBEA RBMS3 SCRT2 TET2 ZNF532 SH3BP2 MMP21 COL4A2 MYT1L TCF7L2 SULF2 ABAT FHIP1A ABCA7 SV2C DYNC1H1 FAM53C CBFA2T3 SYNGR3 WDR45 PCDH19 PLXNA4 NDUFS4 PCP4L1 PTPN14 LPAR1 MPZ BNC1 CHD5 VSX2 TRNP1 AKAP9 ZMIZ1 SMG1 COL6A3 PPP2R3A TIAM1 MEIS3 CBLN1 RBM12 LATS2 RAD50 CHKB NACC1 SORCS1 TBC1D4 MARCHF9 SNAP91 UPP1 CDH19 PCDH17 AGPAT4 SOX6 ITGA6 WDHD1 NR2F2 SLC45A4 ANKRD27 PPP4R3A FAM151B GATA1 PPM1H FOXP2 FAM184B CNPY3 DCHS1 MBP PMEPA1 DENND4C PRR18 KMT2E CXXC4 NAV2 CRYBB2 MVD PLEKHH2 ACOT7 STMN4 PLXNA3 MBNL2 GLRA1 SAT2 SMO CUX2 ZMAT3 RCOR2 SFXN1 SCAMP5 NFIA SCUBE3 TRAPPC8 USP34 CACHD1 SLC15A4 CHD7 ACVR2A PLXNA2 CASZ1 ALAS2 VAX1 FGD1 COL4A1 DCC ROBO4 GDI1 EPHB1 IBTK VPS13C CYP27A1 NEK1 PTGFRN MED24 PAK3 DGKQ MAML3 TNR ADAR SETD2 ZNF536 H1-0 GSG1L GPC5 IL17RD MAP1B PDZRN4 LRRC8A INHBB TIE1 ZFPM1 DDAH1 STX1B GRIP1 DGKG HGD MEIS2 DUSP8 ST6GAL2 ZNF423 KHDRBS2 ACSF3 NOVA2 MTCL1 KIF21B HPS3 DIAPH2 EBF3 GPC3 MAP2K6 MYBPC1 NIN GNG4 ZBTB20 ATRN GABRA3 DPF1 TRIP4 SEMA6A LAMA4 SATB1 SLC16A3 BTNL9 SPRED2 NECAB2 TF PXDN MRC2 LRRC40 CEP120 LRCH2 NEO1 MEIS1 VGF
Column: acel0013-0965-sd4.xls-Sheet1-Cluster_5
Caption: Cluster membership of DEGs

Genes (36): SGPL1 SNAPIN RIOK3 AMOTL2 LAMP1 SGK1 ASPA RPS12 HNF4A SORT1 MT1E TYROBP PTK2B ITGB8 ITGB2 DNAJB2 HSPA1A FAM107A MCL1 LYZ CTSS BNIP3 FN1 CD63 SKAP2 CD82 CDKN1A CD53 BSDC1 AKAP13 SEPTIN4 SLC12A2 GPNMB CTSZ MT1F ANXA5
Column: acel0013-0965-sd10.xls-Tabelle1-Intersection_of_DEG_found_in_N_furzeri_brain_aging_and_meta-analysis_de_Magalhães_et_al_2009
Caption: Intersection of DEGs with de Magalhaes et al

Genes (9): PTBP2 SHARPIN ARRB1 GPNMB CDKN1A CAPN8 MT2A LYZ CTSS
Column: acel0013-0965-sd10.xls-Tabelle1-Unnamed_1
Caption: Intersection of DEGs with de Magalhaes et al

Genes (29): ADH5 IGF1 FABP3 SOCS5 HSPE1 NDUFB6 NAMPT TMSB10 ATP5MC3 HMGCS1 CIP2A ELN COL5A2 GBA2 RRM2 COL4A5 COL15A1 GPRASP1 NUP37 PSMD11 PTPRO SOX11 PURG TSLIG3A TFRC TUBB COL1A1 CDC6 DIABLO
Column: acel0013-0965-sd10.xls-Tabelle1-Unnamed_2
Caption: Intersection of DEGs with de Magalhaes et al

Genes (5): TIMM13 ACOX3 NHSL1 PSMD14 TFRC
Column: acel0013-0965-sd10.xls-Tabelle1-Unnamed_3
Caption: Intersection of DEGs with de Magalhaes et al

Paper: PMC4326923
